Paper: PMC6306312
Source: Rummagene, which extracts columns of genes from supplementary tables. Genes are given as human symbols even where the study used another organism, and not in the table's order.

Column: mmc10.xlsx-Raoof_et_al_2018_Supp_Table-Gene_target
Caption: Supplementary Table S4Targets of miRNA biomarkers used in bioinformatics studies
Genes (31): ABCA1, ABCG2, APC, BACE1, CCND1, CD44, CDKN1A, CNN3, COG7, DPYD, EGFR, FOXO1, GLRA2, GPD2, GRB2, KRAS, MAP2K4, MET, MYT1, NOVA1, PIK3CG, PPARG, PSAP, SLC16A1, SLC6A1, SLC7A11, SP1, ST6GALNAC3, THRB, TP53, YWHAZ
